Paper: PMC3641034
Source: Rummagene, which extracts columns of genes from supplementary tables. Genes are given as human symbols even where the study used another organism, and not in the table's order.

Column: pone.0062547.s010.xls-EPT1DNp63AvsEPT1mock_2FC-Unnamed_1
Caption: (16%) in EPT1B8ΔNp63α cells and 72 of the 366 genes (20%) in EPT2ΔNp63α cells (**Table S6**)  366 genes that were differentially expressed (>2 fold between EP156T and EPT1) and had significant p63 peaks in EP156T found by ChIP-seq analysis, were compared to differentially expressed genes (>2-fold) between EPT1ΔNp63α and EPT1mock cells (Table S6). Genes that were in both groups were analysed by functional annotation by DAVID (http://david.abcc.ncifcrf.gov/).(XLS)  Click here for additional data file
Genes (69): LRATD1 NDRG1 CLMB GPR87 OPN3 RAB15 IL1A FAXDC2 THSD1 AMIGO2 STX6 P2RY2 PKP1 IL6R SLC7A8 SLC37A2 LIMA1 RAB38 ITGB8 LAMC2 MXRA5 FAT2 C1S GFOD1 CHD7 CCDC190 TGFA ADAM19 TMEM40 F3 SERINC2 DSP NRG1 SELENBP1 TNS4 PLEKHG3 FEZ1 NECTIN1 ZBED2 MDFI ARHGEF4 SIRPA DUSP6 SFN ITGA6 SH3PXD2A SH2D5 ASS1 AREG SDC1 KCNIP3 GJB6 PTPN3 HBEGF SERPINE1 DHRS2 DAB2IP NRP2 BDNF IGSF3 CITED4 BMP4 FBXO32 ST6GALNAC2 PLXNA1 CSTA GPC6 HMGCS1 PKP2

Column: pone.0062547.s017.xlsx-Table_S13-Gene
Caption: RT qPCR was run and analyzed as previously described [37], using pre-designed Taqman probes (**Table S13**)  RT-qPCR assays and catalog numbers (Applied Biosystems). (XLSX)  Click here for additional data file
Genes (7): ZEB1 ITGB4 KRT5 CDH1 ACTB CDH3 LAMC2

Column: pone.0062547.s012.xls-EPT2D5_DNp63A_2FC-Unnamed_1
Caption: cells and 72 of the 366 genes (20%) in EPT2ΔNp63α cells (Table S6, S7, **S8**)  366 genes that were differentially expressed (>2 fold between EP156T and EPT1) and had significant p63 peaks in EP156T found by ChIP-seq analysis, were compared to differentially expressed genes (>2-fold) between EPT2ΔNp63α and EPT2mock. Genes that were in both groups were analysed by functional annotation by DAVID (http://david.abcc.ncifcrf.gov/).(XLS)  Click here for additional data file
Genes (86): IL6R DAB2IP NDRG1 CXCL1 TPM1 ZBED2 PPP2R2B TNFRSF11B LAMC2 RNF128 IER3 BDNF CLMB NECTIN1 AREG NRP2 PRR5 SERPINE1 SNX10 ARHGEF4 ARID5B DUSP6 SERINC2 MAGEF1 FEZ1 SELENBP1 FAXDC2 ABLIM1 HBE1 TMEM40 BMAL1 GALNT3 TINAGL1 HPCA PAPSS2 SH2D5 TGFA THSD1 GPR87 UGT1A6 OPN3 NIPSNAP1 C1S PKP1 PIK3C2B IRF6 ZBTB20 SLC37A2 P2RY2 DST HBEGF PHLDA3 SDC1 LIMA1 RAB38 LRATD2 ALDH1A3 GPR143 MARK1 TPK1 SIRPA SH3PXD2A GPC6 CSTA KLF9 PLEKHG3 ITGA6 GADD45A DSP LFNG BMP4 MDFI KRT5 STK39 NAV2 F3 SFN DNMT3A IGSF3 XYLT1 FBXO32 HSD3B1 IL1A FAT2 AMIGO2 STX6

Column: pone.0062547.s007.xls-tss_0_1k-annotation
Caption: with a genome-wide p63 ChIP-seq study in human keratinocytes (HFK) [21] showed 46.9% overlap (**Table S3**)  Annotated p63 peaks from ChIP-seq using CisGenome within 50 kb from the TSS (transcription start site) of a gene. These data are integrated with ChIP-seq data from Human Foreskin Keratinocyte (HFK) cells after McDade et al. [21].(XLS)  Click here for additional data file
Genes (57): PYHIN1 ANKRD22 FCRLA S100A14 PI4K2B WDR36 CXCR2 PLEKHG6 NME1 PPP2R3A GRHL3 CAV2 INAVA CARD10 EPHA2 ACTA2 SPATA18 ANKUB1 GJB5 IL31RA OR10A6 ASTN2 TNFSF15 ATF7IP2 RAET1E RAD51C MORC3 RIC1 DPP9 DEF6 SRGAP3 TMEM68 TP63 CLCA2 POU2AF1 NUCKS1 FDXR DNAI3 ZNF385A DSC1 FGF1 PLAT PKP1 EDA2R CDNF ABI3BP ISCU SLC1A5 PRKAB1 SNCG ALS2CL KCNJ15 HMOX2 INKA1 PTTG1 MON2 WDR43

Column: pone.0062547.s007.xls-tss_3k-annotation
Genes (227): TLCD3A PMVK CCL27 VWA8 UGT2B7 DYRK3 KIF6 PAQR7 MSGN1 FGFR2 HOPX RNF144B GNA13 OR5B2 GFAP ZFYVE1 CHD7 SPSB3 RAPGEFL1 KHDC1 BRD4 MESP2 BBOX1 AJUBA NCF4 TPD52L3 RDH13 VOPP1 TYSND1 CDKN1A HCLS1 LY6K AHNAK ZFP57 KRT8 ABCB9 CYP3A4 ALDH1A3 DHRS7C TTC39B ST6GALNAC2 MAMDC2 STC2 TINAGL1 PHKB COL17A1 ACTL7A ZNF33B ASB2 TMEM221 RGS16 DMTN STT3A TGFBR1 ZNF581 LRRK1 GOLIM4 LGALS7B TRMT9B MGAT1 SVIL FCHO2 CDHR2 FGF1 OR1N2 TGS1 ACP7 FAM169A ZNF696 TPST2 KRT5 IL19 LCE1E VWCE CC2D1B ANLN TMEM95 RAP2B EML1 KLHL15 ZNF561 SORBS2 ENTPD7 LIMS1 DTNB RNASEH1 SLAIN2 STOM CBFA2T2 CSTA COA4 FBN2 C1QTNF7 XTBD1 TNFRSF11B TEX14 IGF2R DGUOK BRWD1 CLCA4 MID1 CEBPG BTG2 SLC25A28 JUP PINX1 NYNRIN CCDC30 MCHR1 HSD17B3 AXIN1 WDR37 AQP10 TP73 PTCD1 SLA2 SLC9A9 CLMB DGKH GLI1 PLEKHM2 GNAI1 PRDM1 FAT2 SLC2A4 GCSAM SLC46A1 MR1 RCBTB1 CHST11 GHR BTNL8 ZNF33A TMEM40 ERAP1 ELAC2 NRM DRD5 FIZ1 SACK1B KRTAP10-7 LYSMD2 CSNK1E HOXD11 MBD6 TNFSF18 PSMD3 LAMB4 RNASE7 SLC47A2 CAMP PPARA KLRK1 HBEGF ETNK2 CDK5RAP1 ERCC1 ZP3 LGALS8 TMEM52B MMRN2 ZNF398 SART3 AHCY EME1 GRK2 S100A16 ARHGDIB TRIML2 AK3 TRPM7 UGT1A6 SMIM15 SOST SFN ZNF750 CXCR2 MYO3B SRSF8 MFGE8 EIF3D METTL22 GRHL3 LCE1B PSMC4 EHD1 RIN1 RIN2 CYP3A7 PTPRO IDH3A TRIM32 CCDC81 PDE4C GPR87 NKAIN4 ORC4 RAB4A ABCA5 ELK3 UFM1 DTHD1 CSNK1A1L ACACA OAS3 PLAAT2 SLC25A32 RTP1 PHLDA3 TLR3 SLC25A47 MAP2 ICAM4 FOXN2 CHRNB1 FRMD6 CGAS ZNF777 RAPGEF5 ATP2B4 KCTD1 HSPA14 KPLCE ANKRD65 COBLL1 NME1-NME2 DCAF17

Column: pone.0062547.s007.xls-tss_10k-annotation
Genes (599): CAP2 FER1L5 RNASEH1 PPP2R2B KCNIP1 WWTR1 POLR3D MRPS35 TFG TEX12 TOR4A ST6GALNAC2 AHNAK ATP2B4 DNASE1L3 DHRS7C IDH3A CPSF4L TNFSF14 HBEGF MR1 ANKRD35 PSMD3 RHEX OR1N2 AURKB ACER2 DEFB1 PTK2 SESN1 PPARA RTP1 LRATD1 OPA1 DACH2 UFM1 PLAAT2 AMOTL2 GRK2 LSM6 FITM1 CHRNB1 SFN CLMB ACY3 GPX8 STC2 TMEM270 ERCC1 ZNF696 GPR150 CD82 INPP4A GSG1 STK24 ZNF30 KYAT1 APAF1 SSBP2 RCBTB1 BRCA1 PHAX SPATC1 ENTPD7 CCL27 PLA2G4E TBL1Y SMAD7 RAPGEF5 CABP5 SART3 VOPP1 TGS1 SLC1A4 IFNK PDE4C RAB38 GHR MAN2A1 MPZL2 ARID3B APMAP GLI1 ZNF212 COBL SLC47A2 AMIGO2 VWA8 LCA5 SOST STEAP3 HSPA1B F3 TDRKH RUNX3 GNAI1 COL17A1 NEDD4 TFDP2 MBD6 DISP1 EHD1 NOBOX TPM1 MAT2B IRF2BP2 TSNARE1 CXorf58 LY6K PTPA FER1L6 ELK4 CLNK CDK5RAP1 DIAPH3 CTDSPL NAA15 ELK3 SYNPO NDUFB10 EXOSC4 ADAMTS8 RIN2 ZBTB5 ANKRD65 SLC25A13 STRADB BOD1 PTCD1 AVPI1 TMEM135 CSTA SSPN MESP2 SLAIN2 GJB4 LCE1B STUB1 OIT3 CAPN2 RPL41 SYNGR2 CEP290 PHKB PTGER4 MOV10L1 ABCA3 ZNF354A GGT1 TMEM40 KLRK1 EPN3 PSMG1 KCTD12 SFRP2 AQP10 PHYKPL ICAM2 MSGN1 KCTD1 PHF7 CDKN1A HMG20B CBLC SACK1B DNAJC15 FEM1B SLC25A47 SRP72 PKD2L2 COBLL1 WDFY2 HSPA14 CHST11 RCL1 NFASC TRMT9B TUT1 FGFR2 DTD2 C10orf88 PUF60 EXOC8 DPEP2 OR52E8 B4GALNT2 ACVR1B CCDC85C GGACT CDHR2 DDX53 LCE1E SVIL MYH9 COA4 EXTL3 ZBED8L MAGEC2 TRUB2 COL7A1 LYSMD2 SMU1 TMCC1 ARHGAP30 GOLIM4 SREBF1 C2orf78 ZNF774 STOM EHF TPST2 HS3ST1 SLC5A1 PTAFR DLG1 NSUN2 GRHL3 NHLH2 SPG7 MTBP SPAG16 MMRN2 ASB2 WDR47 PGBDF LRRK1 DNAJC8 CYP21A2 TP73 MPPED1 KCNK2 ZNF33A TRIM4 ZNF385A CPEB4 ADGRD2 UGT2B7 KRT8 DGKH PLA2G4B SLK TNFSF18 BBOX1 RAPGEFL1 MAD1L1 SRSF8 LAMB3 MID1 PKP2 EME1 CLDN15 ACTL7A TTC39B LMO2 WDR37 RAB4A PMVK TMEM259 LIMS1 IGFL3 KRT74 SLC49A4 FBN2 ATXN1L TMEM242 NCF4 FOXP1 HOXD11 CSNK1D TONSL PRND PML TMEM52B BLNK C2CD2 FAR1 ACOT7 HELZ TMEM221 OR5T1 EVA1A PINX1 DYRK3 ZNF697 LIN28A PTPRO BMPER ZNF750 CCNH VAV3 PPP1R27 PTDSS2 MYL10 SMG7 HOPX ICAM4 SNX10 IL19 GOT2 DTNB OAS3 FAM169A CC2D1B PLCG1 VWCE TEX26 MFGE8 LLPH HAO2 ANKRD46 OR6A2 ZNF398 PGAM2 ANLN KLHL15 CEP250 UBXN11 PLCB4 TMEM8B AKAP13 SORBS2 PTP4A1 FOXN2 PEX26 CLCA4 GPHN NR2F6 OR6X1 SFT2D1 SLC22A5 ZNF581 CCDC30 UQCRHL SART1 STK32B RAET1E ZNF561 RNH1 ADGRG7 BRWD1 APLP2 FAT2 PHLDA3 CYP3A7 SIN3B MAMDC2 SLC40A1 KIF6 KBTBD6 CTPS1 MYO3B NRM IPO13 HROB SHOC1 FRMD3 RNASE7 ACACA SLC2A12 ZNF618 SMIM15 AXIN1 NRBP2 CBFA2T2 OR5B2 PIBF1 FGF1 N4BP2L1 HSD17B3 SETD5 RAP2B MED7 TMBIM1 ZNF367 MCHR1 PARP10 KIAA0930 TNFRSF11B CDC42 SIRPB2 SRSF4 CD300LD ARHGDIB ABCB9 AK3 SPSB3 PAQR7 NR3C1 RRM2 POLR1G MAPK8IP3 GFOD1 RBM39 ST6GAL1 H1-4 SRPRB LAMB4 CLEC10A VPS53 SLU7 MDM4 IGF2R ADGRG4 TEX14 MRNIP PDCD4 PHTF2 TMEM183A KPLCE ANKRD31 PLAAT1 SLC25A32 CHRNA2 SETX CEBPG DTHD1 MGAT1 TRIML2 MAST3 TENT5A PLEKHM2 GDNF TMEM95 SLC2A4 NREP EML1 PRKCE DPP10 NAGK TRPV4 TINAGL1 HSPBAP1 IRX2 ZNF33B EEA1 AMN1 CAMP TLCD3A SHISA7 UGT1A6 DCAF17 KMT5C RAB18 ETNK2 XTBD1 GAK HHAT ETFRF1 SEC61G GCSAM METTL22 PTPN4 JUP UBE3D CBY2 IKZF3 SCAMP5 CDHR4 SLC46A1 STAB2 CPD ZNHIT6 SLC9A7 TRPM7 STT3A THSD1 SLC25A28 SPATA20 LRRFIP2 BNC1 LDAF1 PSMA7 BTNL8 ARHGEF4 FCHO2 GNA13 DCTPP1 CXCL1 S100A16 NEURL1B ZFYVE1 SAP30L RNF144B ZNF777 CENATAC BTG2 FIZ1 ELAC2 SH2D5 SPART TCF7 CSNK1A1L HPS4 LPAR3 MIB1 ACP7 TLR3 KDM4C DENND4A ORC4 FADS1 ALDH1A3 DGUOK LDHD PSD2 KLHL13 ETS1 HCAR3 ZFP57 GFAP CGAS KCNJ5 CALML6 VPS4B ABCA5 KRTAP10-7 CCDC81 HCLS1 GTF2H4 NME1-NME2 SMYD3 KRT5 APPBP2 AHCY AJUBA DUSP8 TUT4 MYOG CSNK1E LNX1 TWF1 DMTN MRPL36 NKAIN4 C19orf33 PSMC3IP SETD3 BRD4 LGALS8 F2RL1 CCN1 TRIM32 RDH13 EPM2A PSMC4 CHD7 TYSND1 C1QTNF7 NRP2 CA12 KHDC1 ERAP1 TSPAN5 SLC9A9 MAP2 RIN1 ZP3 TMIE FRMD6 CMPK1 DRD5 TNNC1 RUFY3 MTNAP1 CLBA1 GPR87 C7 NTRK2 CCDC12 DHRS2 PSG1 RGS16 LGALS7B MMP10 TGFBR1 CXCR2 HEATR6 RMC1 PLEKHG5 YPEL5 PSMG2 QTMAN EIF3D HNRNPAB PRDM1 NYNRIN HAAO GPC6 SLA2 TPD52L3 NMT2 MAP2K5 C6orf120 PSMD7 CYP3A4 RNF34 REEP4 ANKMY2 BRMS1L

Column: pone.0062547.s007.xls-tss_50k-annotation
Genes (1885): BRCA1 MMRN2 GAB2 WDR47 TCF7 TADA2B SPATS2L DEFB108B TAS2R60 GPR171 NECTIN1 MAN2A1 CPM TRIM4 ANXA1 CTDSPL ATF1 BLNK RPA1 CETN2 HPS4 DNAJC15 HNRNPAB NID2 GPNMB FGD3 ZNF488 EFEMP1 MSI2 MYO5A MTNAP1 LRWD1 APMAP COBLL1 SGCB COLGALT2 RGL1 CBX2 TENT5A IPO13 DPM1 BAG1 CYP4F12 PAPSS2 HHAT NCK2 HBE1 CD44 STRN3 ATP1A1 POU5F1B RASL11B RPL4 CREG1 FAM135A HCAR3 ZBTB38 IL13RA2 GPR87 NAV2 PRDM9 IFT56 SGK1 ZDHHC11 FTSJ1 SSR1 BCAS2 LRATD2 KIFC2 A1CF GPX8 FZD6 RALGDS RAP2B KLHDC4 KCNJ15 P2RX4 PDCD6IP GGT1 TLCD3A MTMR10 IDI1 MAN1C1 EBF3 NAB1 TGFBR1 RUNX1 CREB3 DPH1 ZNF618 SACM1L SRP72 KLHL29 NRG1 PEX16 AKR7A2 RAP1GDS1 MYSM1 VOPP1 FER1L5 AURKB AKT2 HRH3 ZBTB43 LRP11 GRM8 REEP4 NMNAT3 NLGN4Y HEATR6 RAD51AP1 ATXN1L ID3 JMJD7 NRBP2 AJUBA SERPINC1 PGAM2 CYP3A5 CSTA SHISA3 MYLK CSPG4 CDC16 EHF CAMK2G ATP2B4 MRPS35 MYC TAF1B CUTA PRKD3 SCN3B PSG1 CAPN2 PDZD8 NEFH H1-0 CLCN3 ICE2 ANKRD40CL CDH26 ANKRD33B SCAMP5 GPC4 SCYL2 ORC4 IKZF3 LRP10 AMOTL2 FCHO2 SLC35H1 UFM1 P2RY2 SEPTIN4 CDHR1 COG2 ZC3H12A FAM151B STAB2 ZNF322 TTC39B MXI1 PHAX NYNRIN COL16A1 IDE NAA15 TBC1D7 SLAMF9 ICAM2 MSGN1 NEDD1 LNX2 CYP3A7 CCN1 PPP2R2A MAP2K5 WNT7A CD300LD SPAG16 FXYD3 FZD10 TMA16 ADH7 CUEDC1 GML DIABLO ZP3 KRT2 GRAMD2B MDFI NIPSNAP1 SSPN MAP7D3 CNTNAP1 TMEM62 DYRK3 EOMES MRPL2 LZTS1 RNF8 KAZN UNC80 SNX31 DHRS7C IGSF8 MRPS6 C10orf88 S100A16 GPATCH2 ZBTB20 SEMA4B TM2D3 AP5S1 CRMP1 LY6K MRPL45 MTCL1 MAT2B SMIM26 PARL STRADB ACY3 C4BPB KIF2A NT5DC3 RAD54B FGF1 KYAT1 CORO2A TSSK2 EPSTI1 RUVBL2 CDK1 ADRB1 PLAAT2 PLB1 MCM4 PCSK1 RPL35 CUX1 FYB1 NACC2 CCDC47 RNF144B GPR25 POMGNT1 STMN1 XPC SPTBN2 CCL8 TET3 BTD IGF2BP3 NFU1 FIZ1 ADAM29 CAMSAP1 ATP5F1D MTMR6 KCNIP3 ZNF30 SPSB3 ANKMY2 SPATA31F1 C9 PSRC1 SLC25A12 SLC22A11 OR5T1 IL22RA2 VCL SERPINA10 MORC3 ETNK2 FHL3 CLEC18B SREBF1 MARK4 HTR3E SLC35G6 KIF14 HSDL2 QTMAN TMEM8B DYRK1A DPEP1 RNASEH1 IPPK ANGEL2 MEDAG IGFBP5 XK FOXK1 MRPL42 SMU1 RALGPS1 INIP EMP2 LAMB4 ADAMTS16 KBTBD3 LGI3 SGPP1 IL1A SEMA3A CHIT1 ADAMTS3 IFNK B4GALNT2 LDHD FPGT FOSL2 FBN3 COMMD5 PELI1 PUF60 BCAS1 NMRK1 SPPL2A KLRB1 VPS13A PIGC FRMD3 POLR1G DUSP29 DNM3 LY9 KLF11 EPGN GAL3ST2 GRPEL2 SEC61A1 GRHL2 CATSPERE PROM2 KRT82 PDCD1 ENTPD4 EPM2A UBA7 PCDH17 TRIM14 GFAP FTH1 CSF1 FOXK2 CMKLR2 IPCEF1 CALML6 RMC1 MED7 NOL4L PSD2 FUBP3 JADE2 SRC CCNH NKAIN4 KPNA3 CILP C10orf67 RPS6KL1 SIL1 PITPNA SPEN FBLN2 SEPTIN9 CCDC9B HSD17B3 FRMD6 ZEB1 ITGA6 TPT1 GPR3 WFIKKN1 PAMR1 CSNK1D TXNDC2 TPST2 FOSB TMEM183A DMTN PSEN2 BRWD1 KALRN OPRM1 PHF7 ACBD6 TMBIM1 LAX1 TMSB10 NID1 PGBDF SLC25A39 ACER3 ZNF33A TRPV4 BIVM MME C8orf82 TRPM1 SETD4 NR2F6 STAMBPL1 ZNF367 TIPE3 NFASC OR10P1 RDH12 SPNS3 IQCB1 SH3PXD2A CDK5RAP2 DLK1 WDR64 METTL21C DLC1 TSPAN33 SMAD1 SLK CCL23 PLAC1 ELK3 CALML5 IRF6 ASB16 PIGL TAF1C FRMD4A PRRT3 CASQ2 CFAP161 PLEKHA5 ASTE1 ACP1 CST9L TBL1Y LAMB1 XPR1 PSMA7 MEN1 MRNIP PRND FKBP10 ECE1 TOX2 ADGRG4 LRP2 GTF3C5 ENTHD1 COPB2 MDM4 ACOT12 NUP188 AREG DHRS2 NEFL XTBD1 TNFAIP3 LRTM1 CLIP1 SMAP1 MYO3B BRMS1L NANOS1 PLAGL2 FAM78B SPANXN2 KCNIP2 ANO4 YAP1 GPATCH11 GRIA1 LHX4 RNF34 WDFY2 RNF215 CFAP221 SIRPA PSMG1 SPAG17 ARHGEF33 RFLNA RASGEF1C AEBP2 TNNI1 KIF19 MID1 CFAP73 PSMA1 PKNOX1 GLRA2 RNASE7 RHEX UQCRHL RCSD1 STX6 FAM181B PTDSS2 RNF14 SLC2A8 RAB21 TAFA3 STAM2 MARK3 ZDHHC3 MAFA RBP1 NFIA SLAMF7 PLA2G4E OARD1 KCTD12 TREH CSNK1E GPR18 CLNK MICAL2 TNNT2 PAQR7 SLC17A5 SETX SPATA24 SERPINI2 RTN4 STK17A SMAD3 COMTD1 SLAMF6 SLC7A8 CLEC10A SHH C2CD2 ACP7 TGS1 OR5K3 NOS1 ALDH5A1 CCNO CPNE5 MPRIP DENND4A RAPGEFL1 SNF8 TBC1D9 CHST6 TEX14 MCL1 PLEKHG1 SNX24 KCNIP4 MUC6 HBEGF CLEC1A LIMK2 CDKN2B TMEM266 PPP2R2B GDPGP1 TPM1 CDCP2 SRGAP1 ZNF526 TNFSF15 RPS18 CDC42 MAPK8IP3 GGA1 ACSBG2 GNA13 MFGE8 PRMT8 NTRK2 PTPN3 AHNAK STN1 OLAH AMHR2 FGF9 BCL2L14 A2ML1 GTF2H5 SRRD CAP2 ERAP1 TRMT10B SINHCAF TDRKH ANAPC1 APLP2 MOB3C CIROZ GSTA3 BMAL1 MBD6 CEP41 CEMIP2 ACKR5 TP73 PLA2R1 DDO NMRAL1 MROH2B TMEM135 UGT2B4 STH KIAA1671 FAM169A TCN1 UAP1 HDLBP GJB4 ALDH1A3 KCTD20 OR10A7 IL16 APRT AGO2 PADI3 C1S MCOLN3 ZNF648 OXR1 SLC25A47 TMED9 SLC5A11 ARID3B RRM2 TRAK1 LCAT IFNGR1 BCLAF1 SH3BP5L PAX7 AKAP13 LBR ANO1 PKIB PGAP4 PITX3 RBX1 EIF2S1 TOMM7 ZBED2 MIB1 STK32B NUP88 CCR7 DAW1 ANKRD2 NXNL2 RPTN IFNAR2 YPEL5 DPCD PLA2G2C ARHGDIB BLID PRR5 FXYD6 FBN2 DUSP22 LONRF2 KBTBD6 ENSA TMED5 CLASP2 STT3A CPEB4 TMA7 RBM24 VANGL1 ASB11 PPP4R1 KLRK1 IRF2BP2 NBEA VAV3 DNASE1L3 PURG SERPINE1 SDK1 SEC16B RASA1 KCNJ9 ARHGEF18 LIMS1 ARAP3 DPEP2 ELF3 CCR4 CPSF4L TBPL2 KDM5C PNPLA7 SPMIP2 GOLIM4 CEP290 ANKRD13B TSPAN32 TMEM40 GPHN DGKI MARK1 ALDH1A1 SLC26A2 NEK4 PHYKPL DUOXA1 AXIN1 FBN1 SSBP2 ETS1 RPUSD2 PPM1M FCRLB PLEKHG5 BTG2 ZNF774 UBE2O CXCL1 H3C1 FSIP1 JUP DISP1 PLXNA1 NR3C1 ABCG1 CHRNA2 MYNN CEBPG GPR150 PAPPA2 TM9SF2 NSUN2 RFTN1 ARHGEF4 TTC23 ANKRD35 POLR1C TRPC6 PDE4C KIF18A BTNL8 RNF145 ZFYVE1 SART1 BIRC7 LRRC8C ZNF750 PKP1 RASSF5 METAP1 LMTK2 VWCE SNX19 PTAFR MAP2 ZNF212 PARP10 KIAA0930 NRDE2 CAMK1G HS3ST1 RPH3A TBC1D8 HORMAD1 ABCA5 OPA1 XIAP DTNB STUB1 LUC7L2 ALG13 ZZEF1 AKNA TAF9 PAPOLG NOP16 NRBF2 SGF29 ZNF697 ZNF696 PEX26 PAX8 RBM39 RPL41 NEUROG3 MTBP KPLCE PLSCR1 KDM4C MOCS2 CYGB SHB GALNT12 RNF13 BCL11A STC2 STK39 ASXL1 STON1-GTF2A1L ZMYND8 RAB42 MSRA MYO18B RPL14 A4GALT TMEM170A C1QTNF7 SH3TC1 SPG7 GOLGA4 DTX2 AKAP5 ITM2B P2RY12 DLG1 HMG20B GHRH CHRNB1 NSMCE1 GAB1 OR6X1 MGA ELMOD1 PPP1R13B PJA2 CCDC190 AHCY CEP250 HAUS1 IFFO2 PTEN STRN4 GNAT3 ANKK1 CAMP SPOPL TTC1 ACER2 TRPV5 ZNF324B PSME3IP1 ETFRF1 CIMIP5 NUDT4 SRPRB ADGRD2 ANKRD30BL COL5A1 ITGB8 DEFB1 TMEM52B GPC6 NDUFV1 PPARA ZBTB5 HMGCR OLFML1 GRHL3 ELAC2 TANGO6 TMEM221 ALB SOCS3 KLF3 BNC1 DST COBL SMIM19 PAX6 QKI DYNC1LI1 PLAAT1 SHOC1 GFOD1 ABTB3 ABLIM1 MARCHF8 SLC2A12 MMP12 EXOC8 TEX26 AQP10 SFRP2 ADGRF1 SLC1A4 ENTPD7 HLF PTGES2 PHKB TMEM45B CBY2 IL6R HHIPL2 RAPGEF1 RAI1 ZNF365 FOXM1 GTF2H1 DFFA SLC25A13 VPS13D ICAM4 CCDC185 CNPY1 BRD4 KRTAP10-7 CLMB SLC25A32 DAB2IP CMTR1 UBE3D RRP12 SLC46A1 NCOR2 FOXN2 FNDC3A ACACA SRSF8 SART3 NCOA2 ANXA2 APP KRT8 TAAR9 LYSMD2 TFG SMPD2 NCOA4 ECSCR GALNT3 CLK4 DYNLT1 PRKAG2 FBXO22 STRN EPHA6 SEMA4A PSMC4 FOXB2 DNAJB6 EGR3 TIMMDC1 AKAP12 BBOX1 ZBED8L ACTL7A CMAS ARFGEF1 RIN2 PUM2 UBXN11 MIX23 MCHR1 F2RL1 ST3GAL5 HEXD SERINC2 PKN2 ATG7 KLF9 EPHA2 LCE5A KRT83 DCAF8L1 PCLAF NPL STK33 RASD2 MAGEC2 NPFFR2 TNFAIP8 SEC61G PLAA SRSF4 TMEM242 EFR3A LCA5 COIL ZBED3 TSPAN5 XYLT1 HAS3 DNAAF9 MARCHF10 NELL1 PHYHD1 EEA1 ZNF398 RABGEF1 RIN1 LMO2 ATL2 TMIE CHST3 OR1N2 CBLL1 B3GNT5 DKK1 LDAF1 SLC9C2 PHLDA3 BCAT1 LAMB3 SPTLC1 SLC25A28 PLCG1 TXN ZNF385A CFAP57 FAT1 DIAPH3 MUTYH HEATR5B SPPL3 DDX17 DIS3 ZNF777 TMEM61 TRMT9B DSTYK KIF13A GDPD5 FHIP2B BMP15 FAM174A CLASP1 TUT1 ADGRF4 CCDC85C TFDP2 SHISA7 ATG14 ESR1 FGFR2 LRRC10 GPR21 ACTA2 AQP7 C7 CD28 CD46 CD93 C12orf42 TJP2 BTBD3 TGFA ASS1 UGT1A6 SYS1 STK24 NMT2 TMEM144 AVPI1 LIN28A CHST14 MTX2 TONSL KCNJ8 STRA8 IL19 SP6 PRSS12 TMCC1 NUTM1 GCSAM LIPT2 ABHD17B ADAMTS8 E2F3 PRKCE LAPTM4B BAG5 SIN3B GPR143 NDUFB10 ZFP57 SNN ZCCHC9 DSP CD70 ANKRD65 FSHB RHPN1 GBP5 LGALS3 ZCCHC10 ADGRG7 PXDNL MPHOSPH9 DACH2 OMA1 C12orf75 TNFSF18 WARS1 CCDC8 KLHL13 HOPX KCNK2 P4HTM CYP21A2 PYHIN1 RUFY3 PEX10 INPP4A FAM219A PTPA TMEM184B LIMA1 LRRFIP2 IRS2 EMCN FGA WASF2 PPARD ATF7IP PINX1 SPATC1 NLE1 F3 DDX10 CXorf58 SLC2A13 RP2 HORMAD2 TRPM7 NUP153 ALLC WDR44 SGCE ZNF33B DUSP28 FXYD2 TMEM95 MYO5C MAP3K4 NSRP1 NEDD4 GNAQ CCDC177 KPRP NABP1 CYRIB TARBP2 FOXP1 SPART OR6A2 VMA21 OR5P3 IVL XYLT2 MNX1 CMA1 SLC9A9 PEX14 CROT MXRA5 TMEM165 RAC1 MTUS1 FAT2 KRTAP17-1 ZNF706 FAM50B GNAL CPEB3 GJB6 RAB4A ZNF354B KIF6 HES6 ZP4 ZC3H7B CFAP58 ERBB4 FYN RP1L1 ADAMTS20 TUT4 GNAI1 CASP3 TAC3 SH3PXD2B COL4A2 TEX10 LAMC2 SOD1 SLC38A1 RETREG3 CHAF1B DNAJC8 MMP10 PMVK GCHFR FMN1 COA4 IRX2 MFAP5 GRK2 DDRGK1 WDR37 RAB38 MGAT1 SVIL TMEM87B MLC1 EDA2R CYP4B1 HROB TBC1D14 ADAM22 KIAA0513 GDNF NT5E GPR107 PIGP AMN1 OIT3 IL24 GFPT1 RAB31 RNF182 PSMD7 ASAP2 TPP2 TPX2 ITCH TENM4 TRAPPC3 BCL10 UGT2B7 NDST1 RIOX1 MAGEF1 RUNX3 MTSS2 OR8J3 CALCRL OCM2 CCDC30 RPL29 OPN3 LALBA RAPGEF5 SLC47A2 SLC28A3 ERVFRD-1 SPATA32 SH2D5 SP3 TCF12 CTCF HSPG2 EGFL7 FCER1A GATA5 HNRNPLL ARHGAP30 CDHR2 UBE2F EPHB3 KRT5 FAXDC2 PLA2G4B MORN4 KMT5C NHLH2 GTF2H4 EGFLAM DNMT3A SACK1B AAMDC RPL11 VSNL1 PSD3 INPP5F GTF3C4 FIBP LIF MFNG ATP6V1E2 VPS8 TBR1 FAM161A DAPL1 KCTD1 RAET1E SCN11A TWF1 OCA2 PALMD USF3 RSL24D1 PXN RANBP6 ZNF346 LCE1B IDH3A EMX1 GGACT SLC37A1 SYT16 EXTL3 EXT1 ODF2L GRIN2C TRIM56 GNAT1 ZNF581 SMG7 SLF1 MS4A10 SLC5A1 DSCAM LYPD6B DGKH GAK RTN2 TNNC1 SMAD5 APAF1 PTGFRN ST3GAL3 PSMG2 PABPN1L PPP1R27 EHD1 HDAC7 EME1 MAMDC2 PSG2 ARID5B UBAP2 GPD1 ANXA4 PTCD1 EVA1A FAR1 WWTR1 SDR42E1 SLC2A4 CXCR2 CHST11 PRB4 MCF2 LGALS7B SRGN SLC45A3 PTPDC1 ENPP2 MAD1L1 FASN GRK6 ZNF503 FER1L6 NBPF3 SLA2 SH2D1B ATG16L1 ADCK2 FEZ1 TMEM259 CDK13 ILRUN HAO2 OR52E8 TEX12 CPLX2 GPR153 SLC35D4 ADAM10 PYCR2 ALK LMO4 THSD1 TRIML2 ZNF436 DDX51 NRGN H1-4 SLFN12L DPP4 ARSI CITED4 POU4F2 PDLIM3 ST6GAL1 RPP30 ELF4 RNH1 PLCB4 VEGFA KCNJ5 GHR NTPCR IGFL4 SELENBP1 SDC1 AMIGO2 FITM1 ABHD2 KRT24 ZNF561 KLK4 VAPA KCNIP1 CCSAP GPR132 COL17A1 PML BDKRB2 SOST COL7A1 SLC35F2 TMED10 TEAD4 RCOR1 YTHDC1 PTK2 OR5B2 GADD45A TAF15 PLA2G12B KDR ERICH6 GALNT5 CPSF2 POLR3D SMAD7 STEAP3 PLEKHG6 PSMD3 CABP5 SNRNP48 DPP10 SYNPO HNRNPF PLS1 ABCB9 PIK3IP1 THEM6 CIBAR2 PHTF2 TOR3A NEIL2 GSDMA PLEKHM2 TFIP11 ASAH1 ANKRD46 PRRG2 LEFTY1 SAP30L RAB15 KLHL15 FNTA PRR3 HMGCS1 NXPH3 CLIP4 NAA38 CSRNP2 SPRR2G DCAF13 PRDM2 PDE1C PPIF ERCC1 ELK4 LY86 ZBED5 TNS4 LRRK1 RFPL4B ANKRD10 CLCA4 CDKN1A LHX6 PRELID1 PTGER4 STOM CD2 TRIM9 ABLIM2 ADAM19 IL18RAP DDX59 B4GALT1 HAAO MYL10 ST6GALNAC2 DRD5 PKP2 BDNF SLC29A1 HELZ IGSF3 SH2D7 FGF14 BACH1 NOS3 CDHR4 LCE1F ANKRD31 SLC18A2 ESPN FABP7 COX7A2L TLR3 CALD1 SHISA5 SCEL EML1 NENF NAGK SERPINA6 C19orf33 GRK3 NEU3 MPPED1 GALNT15 NCF4 MOBP HSPBAP1 RASGRP3 GSG1 PCDHAC2 ARHGEF28 EIF1B CLDN15 SLC9A7 CLDN10 MC1R TMEM270 CNOT8 PTP4A1 ZCCHC14 PRSS35 CBLC CTBP1 TMPRSS6 GSK3B POLR2M CMPK1 RBBP8 ZNF385B IMP3 DCAF17 FRS3 DUSP6 DTD2 LLPH TPK1 LPAR3 TOR4A CCDC81 DNAJB7 CDC42BPA TRUB2 SEPTIN11 EXOSC8 CRTAM ITGA2 ATP5PO GSDMC ASB13 MYO1D OR8S1 ZSWIM6 RHCG AGL RNF19B SPRY4 ABHD17C LFNG C5orf63 SIRPB2 RCL1 APCDD1 RSL1D1 ENO1 NDRG1 TIMCC ASXL3 CHST9 TTC39C ZNF236 PTPRO PALLD TLX1 EFCC1 INSC NME1-NME2 SIKE1 HSPA4 DOCK9 EXOSC4 ABCA3 MRGPRX3 CASZ1 IFI27L2 SMYD3 B3GALT5 OSBPL9 ATF3 MRPS10 FBXO32 CYRIA SLC5A4 ERH SLC40A1 PRB2 BMPER SESN1 SLC39A10 FEM1B ZNHIT6 EPN3 HCLS1 PPP2R2C TNFSF14 PIBF1 PANX1 PIGR RGS9 PDCD4 SHROOM3 GRAMD2A FHL2 GFRA3 MPZL2 TOP1 HTR3B SVOPL WFDC10A KIF5B SLU7 PSMC3IP BMP4 CA12 GIPC2 RBM6 CHD7 TPD52L3 MYH9 CLBA1 DTHD1 GOT2 PTPN4 HSPA1B INVS SYNGR2 DUSP8 RAB18 NME2 CWH43 FBXO25 FAM186B CAV3 SOD3 CPD SLAIN2 RNF128 C2orf78 ACSL4 CPNE8 FADS1 ANK1 ACAA1 CCDC54 DGUOK PRR5L ALDOB MYOG FOXA1 ETV6 TSPO ANKRD28 GPR149 CENATAC C6orf120 CLDN16 CCRL2 RGS20 METTL22 BOD1 TTBK2 TYSND1 EPB42 ACOT7 NOBOX TNIK ERCC6L2 RBMS3 HERPUD1 OR5K1 ORM1 ACVR1B SFT2D1 NRXN2 FXYD1 CD96 LRRC19 MGP LSM6 ASB2 HPCA RAB33B PRDM1 CYYR1 PSMD10 POLG PLCB2 HPGD RCBTB1 DHX8 SYT15 SMIM15 KCTD4 AQP9 CD82 PAK1 PDIA5 GNGT1 PIK3C2B APPBP2 MED4 VWA8 SPATA20 CDK5RAP1 ALPK1 SLC49A4 FCGR2A N4BP2L1 LHX8 ATP6V1B2 KRTAP11-1 BAIAP2L2 HADHA MRPL36 ELF1 NANP CBFA2T2 HOXD11 RB1CC1 ZNF354A MMP3 LPAR6 NEMP2 EIF3D VPS4B CNOT6L FADD TDRD7 NEMP1 EDAR PFKFB2 AFTPH MAP3K2 RGS16 VPS53 LIMS2 KRT74 LRATD1 CSNK1A1 BPGM SEMA6B SETD5 SCAMP1 NOX1 FAM47B DMRT2 AP3M1 PHACTR2 PTPN13 PPM1J ATP2A2 HSD3B1 SPRR1A MOV10L1 TSNARE1 PROKR1 FCAMR SP8 NEURL1B SIRPD SLC22A5 CTSK KCNK18 SNX10 MESP2 CYP3A4 CMKLR1 SETD3 DMD C17orf107 IGFL3 EIF2D PGM1 TMUB1 TOM1L1 SLC30A7 LGALS8 MAPRE1 CSNK1A1L NREP RAPGEF4 HSPA14 GLI1 EZR KHDC1 SCN1A AK3 MR1 RAPH1 RDH13 RIPK4 CC2D1B PSMD12 NONO OAS3 RTP1 THAP9 MAST3 KPNA4 ZNF107 RPS6KA3 CCL27 PLEKHG3 TRIM32 SPRR4 SLC6A19 CLRN3 IGF2R CCDC12 AGPAT2 SLC48A1 CGAS SFN SLC37A2 MLN ID1 RBPJ BAALC CLDN24 TLL1 NRM CAV1 LCE1E SLC14A2 ANTXRL FBXL13 ARHGAP26 NRP2 AK8 PKD2L2 MALL ADRA2A PXMP4 PRRC2B RAB19 STXBP1 TINAGL1 STON2 LNX1 ROR2 DCTPP1 IER3 PTPN14 DDX53 MFAP3 LRTOMT SORBS2 UFD1 FCMR TNFRSF11B MAST4 ANLN CTPS1 ACTR3 NMT1

Column: pone.0062547.s011.xls-EPT1B8DNp63A_FC_2-Unnamed_1
Caption: EPT1B8ΔNp63α cells and 72 of the 366 genes (20%) in EPT2ΔNp63α cells (Table S6, **S7**)  366 genes that were differentially expressed (>2 fold between EP156T and EPT1) and had significant p63 peaks in EP156T found by ChIP-seq analysis, were compared to differentially expressed genes (>2-fold) between EPT1B8ΔNp63α and EPT1B8mock. Genes that were in both groups were analysed by functional annotation by DAVID (http://david.abcc.ncifcrf.gov/).(XLS)  Click here for additional data file
Genes (54): CSTA MYLK ARHGAP26 KRT5 MXRA5 ST6GAL1 TMEM40 CXCL1 C1S SNX10 DAB2IP SNN PKP2 DSP MME SH3PXD2A TNS4 ARHGDIB ABLIM1 TNFRSF11B PTGFRN FEZ1 DHRS2 SFN RNF182 NANOS1 DST SDC1 NDRG1 ARHGEF4 ST6GALNAC2 LIMA1 RAB15 FAT2 LHX6 ADGRF1 SLC7A8 IRF6 VAV3 BDNF ITGB8 IGSF3 FBXO32 HAS3 THSD1 LRATD1 IL1A CLMB HBE1 SERINC2 HPGD MDFI SIRPA STAMBPL1
